Paper: PMC10884027
Source: Rummagene, which extracts columns of genes from supplementary tables. Genes are given as human symbols even where the study used another organism, and not in the table's order.

Column: 41598_2024_Article_54577.nxml-Table_2-Comparison
Genes (20): NCOR2 SETD1A BTG1 BRD3 KMT2D MED13L TRRAP CSRNP1 PBX1 ZFP62 ZNF710 MED25 DTX1 WIZ TFCP2L1 ZNF609 GLMP KDM4B SP3 CIC

Column: 41598_2024_Article_54577.nxml-Table_3-Network
Genes (17): SP3 TAF1C HR SERPINH1 TEAD3 CDSN XPA GRHL3 PCBD1 CLEC11A ZNF18 NR3C1 PRDM2 ARID4B IFI44L P4HA2 DHX58

Column: 41598_2024_54577_MOESM1_ESM.pdf-1-Unnamed_0
Genes (11): ADAMDEC1 C3 CORO1A BATF3 ACTL6A BMI1 CCNK CENPU CCR3 COL4A2 ATRX

Column: 41598_2024_54577_MOESM1_ESM.pdf-2-Gene
Genes (13): DVL3 CREB3L1 DPF2 CPZ FBXW7 FGR FCN1 CYP27A1 CREM FCMR CYBA ELP1 FCRLA

Column: 41598_2024_54577_MOESM1_ESM.pdf-3-Gene
Genes (11): KDELR3 GATA3 IL5RA HLF GPR82 FMO5 HSPG2 GIMAP5 HJURP GPX7 KDM2B

Column: 41598_2024_54577_MOESM1_ESM.pdf-4-Gene
Genes (10): MBD4 NRG1 LRPPRC LTB NCOR1 MYL9 MS4A1 NPAT LY6G6C LTBP3

Column: 41598_2024_54577_MOESM1_ESM.pdf-5-Gene
Genes (14): SLC46A2 RIPOR2 RNASE6 PDE4B PHF10 RHOD RBBP4 PRMT5 SLFN11 SNIP1 PRDM2 RCN1 RETN SIRT2

Column: 41598_2024_54577_MOESM1_ESM.pdf-6-Gene
Genes (12): TFCP2L1 SREBF2 TAF10 TFAM TMEM119 TEAD3 SP3 TMEM263 TBXA2R SP4 SOX4 THRB

Column: 41598_2024_54577_MOESM1_ESM.pdf-7-Gene
Genes (12): TOB2 VHL TUBA4A ZNF644 TP53 ZBTB21 WWP2 TRAK2 TXNIP ZNF397 ZGPAT ZEB1
